Source: Rummagene, which extracts columns of genes from supplementary tables. Genes are given as human symbols even where the study used another organism, and not in the table's order.

Genes (17): TNFRSF9 ANGPTL7 HSD17B4 FDFT1 PFKFB2 SCG2 DNAJC13 TAGLN HSD11B1 PPP2R2B MALT1 PCNA MAPK3 MRTFA MAPK6 DDX54 IL15
Column: genes-16-00774.nxml-Table_2-Gene_Function

Paper: PMC12296069
